Paper: PMC11546835
Gene lists read by software from the paper's tables and supplementary files (Rummagene). Names were converted to human gene symbols, whatever the organism studied; row order is not kept.

Column: mmc11.pdf-3-Unnamed_0
Genes (6): IL6 TNF CXCL10 IDO1 CD80 CCL2

Column: mmc11.pdf-4-Unnamed_0
Genes (7): PYCARD CASP8 IL18 STS NLRP3 CASP1 CASP9

Column: mmc11.pdf-17-Unnamed_1
Genes (5): PYCARD CASP1 STS GSDMD IL18
